Paper: PMC13525864 (part 3 of 3)
Source: Rummagene, which extracts columns of genes from supplementary tables. Genes are given as human symbols even where the study used another organism, and not in the table's order.

Column: JEX2-5-e70177-s002.xlsx-Figure_7g-174_common_elements_in_SGBS_EVs_and_3T3F442A_EVLazar; JEX2-5-e70177-s001.xlsx-Figure_7g-174_common_elements_in_SGBS_EVs_and_3T3F442A_EVLazar
Genes (174): ANXA5, H4C1, H4C13, RPS16, COL1A1, TUBB3, RPL14, MYL6, ENO1, CLIC1, YWHAZ, HSP90AA1, H4C11, EHD2, SPARC, H4C5, FBLN2, AEBP1, H4C2, FASN, PTX3, FABP4, LIPE, ANXA2, RPL7, APMAP, HSPA8, DLAT, MFGE8, TKT, MVP, ITGB1, PDCD6IP, ITIH2, GNAI2, PLOD3, RAB5C, FBLN1, LAMB1, CALR, CFL1, GAPDH, HSPA5, ANXA6, TUBA1C, ANXA1, GNAS, TPI1, CANX, EHD1, CAVIN1, NID1, RPS2, CD81, H4C15, ACTB, VIM, P4HB, SLC44A1, COL6A1, MYO1C, ANXA3, AOC3, CLU, PKM, SERPINH1, ARF4, RAB10, ACACA, RPS3, PRDX1, HSP90AB1, SLC3A2, SEPTIN7, ARF5, MYH9, S100A11, LDHA, EIF4A1, H4C8, ANXA7, PLSCR3, HADHA, TLN1, HSPD1, GSN, ITGAV, H4C4, CAV1, H2BC9, LDHB, SDCBP, VCP, FN1, ABCC1, GSTP1, NID2, GNAO1, GNB1, LPL, RAB7A, RPL4, PLOD1, CD63, CS, HP, PGK1, LGALS1, RAB1B, SLC1A5, RPL18, COL15A1, HSPG2, ALDOA, H4C12, RPS8, ANXA4, GNB2, CCDC80, ALB, SERPINF1, H4C16, PDCD6, GNA13, HSP90B1, EEF1A1, RAB14, LAMC1, PCOLCE, H4C9, VTN, COL6A2, STOM, CCT2, C3, ACSL1, PDIA6, COL4A2, ACLY, ITGA5, GPD1, P4HA1, ARG1, SLC2A1, EMILIN1, TUBB, GLIPR2, LGALS3BP, ATP1A1, COL1A2, ITIH3, PPIA, CYB5R3, PFN1, THY1, PLG, ATP5F1B, DYNC1H1, GPI, SERPINC1, LRP1, PDIA3, BSG, TUBB2A, CD36, H4C3, APOA1, H4C6, PTGFRN, GNG12, H4C14, MSN, RAC1, CDC42

Column: JEX2-5-e70177-s002.xlsx-Figure_7h-984_common_elements_in_HumanAT_proteome_and_SGBS_EVs; JEX2-5-e70177-s001.xlsx-Figure_7h-984_common_elements_in_HumanAT_proteome_and_SGBS_EVs
Genes (983): PPP5C, GIT1, INTS1, MBTPS1, ARHGEF11, MMP11, SMCHD1, RPL13, MORC4, ZNF623, LDB3, SLIT3, ATAD2B, BMS1, ZDHHC9, ANKRD13B, ARMC1, KRT25, VCAN, DLG1, CDC14A, PSMD1, APC, NCOA6, ARF4, ABHD10, FAM184A, PRNP, RPS13, SAE1, TUBB3, BTBD10, COPB2, ABAT, ING3, MYL6B, BAZ2A, PRG4, KATNAL2, FAM117B, TRAP1, EIF5A2, STC2, PCDH1, CASS4, SPSB2, POLD1, ZKSCAN4, ADCY9, PPIE, SIK2, NEDD9, PDGFRB, MAP2K1, ITIH3, TMEM182, ITCH, SLC24A1, FADS1, RANBP3, PSMB7, MTHFD2, CKMT1B, RRAS2, CALU, RICTOR, RCN3, HSPA1L, NDUFAF7, NIT2, MADD, PMFBP1, F5, SRGN, DOCK4, SRSF2, ADSL, SNX11, MYH11, LAMA5, ZNF532, ELAC2, HSPA14, NUBP2, CRELD1, PPA1, MCC, CTTNBP2, BTBD7, RAC1, ZFPM2, RAB2A, NDUFB6, CLTCL1, RPS16, BMP2K, WDR26, TLR4, CCT4, TRIL, IFIH1, CALD1, TEP1, MCF2L, ITGA1, TSLIG3A, TCIRG1, SYBU, PTMS, RELN, MEGF8, RPLP2, DNMT3A, LAMA2, SNPH, SACS, C19orf47, AR, CHST7, S100A12, PSMD2, SFRP1, CSPG4, HAX1, AKAP9, COL13A1, SACK1G, SEC16A, FANCM, TRIM32, ZNF574, DOK6, MLLT10, XBP1, CDKL5, GANC, AFG2A, CS, NEK1, VPS33A, VWA1, LRRC37A, L3MBTL1, RPL27A, CHLSN, TECR, PUS7, ANGPTL4, ACTA2, SUPT5H, RAB3D, DLG2, MAP9, PIK3C3, UBA2, ARID1A, PKHD1L1, RPL18A, PDZD4, ABCA7, SLC35E1, OBSCN, ITGA5, GAPDHS, DOCK5, OLFML3, SQLE, PARD3, PLGLB1, USHBP1, GALNT11, KDM2A, ADIPOQ, CCT8, SHF, P4HTM, CACNB2, RYR3, SIN3B, COBL, MIOS, SRSF8, PSMA2, SLC11A1, FERMT3, RUSC2, MYCBP2, RALGPS2, THADA, RAB14, SERPINF1, LARP6, PSMF1, DMRTA1, ENPP2, NPIPB3, IPO7, HYI, BBS1, TLR6, PBX3, IRF8, MGA, KSR1, SFI1, EHMT2, COL5A2, WBP11, DOT1L, DBNDD2, RFWD3, ZNF239, SLC22A23, TMEM181, RAN, RNF169, PHLDB1, CAPN15, BRCA1, APOM, TAF6L, PRKCD, PGAP1, RPL10A, PITPNM3, ALOX12, RIC1, RPS24, NACA, ANKH, HBG1, HCLS1, OMA1, CAMSAP1, TMEM64, PLOD2, LRP8, AEBP1, PASK, TIAM1, NEO1, SEC22C, GTF3C1, RPS2, TOP2A, SOX6, MAPDA, ABL1, NRCAM, PIP4K2B, LRRC37A3, HEG1, TRPC6, AP2S1, BMP1, COL16A1, COBLL1, LRRN2, PIAS4, TTPAL, ARHGAP22, MCM5, DHX32, PNLIPRP1, DENND4A, C2, ZMYND8, FIRRM, HMGCLL1, C1QTNF1, PARG, CAMK1, SYMPK, PTPRD, PTP4A3, SHC1, TOP2B, ZNF628, CFD, ABCG1, TUBB2A, RPL22, TUBGCP3, CPAMD8, NUMA1, ZNF213, PRR11, MYH14, RPL7A, SYNRG, DYNC2H1, NAA10, ZFP92, NAALADL1, AKT1, PRDM2, CEP290, DHX35, RELT, CELF1, CLIP3, CNOT1, ENGASE, AIM2, EIF3C, DLGAP4, EHD3, ANGPTL2, ULK4, MYRF, CD151, SLC14A1, MAMDC2, FUCA2, SKIL, UBXN1, SMG1, ELMOD3, CLN3, PPP1R12A, POLK, RALGAPA2, GNA12, MEPCE, VASH2, LRIG1, DLG5, CUL7, RPL27, AHCTF1, TNFRSF4, THBS4, NPHP4, DR1, ILF2, GNA13, SNTB2, FJX1, LHFPL2, AMBRA1, GREM1, TMEM200B, ADGRA2, IRF2BP1, IRAK2, RAB11A, ZNF703, MUC16, TBC1D7, ALDH1L2, MPP1, ARHGAP33, BEGAIN, TH, PLOD3, KIAA1614, P4HA1, PDE11A, ITIH4, APP, SHPRH, ABCB9, RAB10, PAFAH1B3, RPL5, MFN2, EDIL3, TACC2, RAB30, MYBL2, COL8A1, NPEPL1, KRT71, RAE1, MAMLD1, QSOX1, PAPPA, OTUD1, UBE3C, GALK1, RGS12, REEP6, SEMA3B, RPL17, GIT2, NISCH, STAB1, KRT27, MRO, LUZP1, KLF11, HDAC5, GRB7, MYL6, IQSEC2, ASB2, DROSHA, RPL21, RPL15, RASSF7, GNAL, ATP6V1F, CRTC3, ISG20, RPL3, CYP1B1, LAMB1, SUOX, KRT222, VPS37C, PSMD3, HSD11B1L, CHTF18, SCD, ACACB, HMGB1, DDHD1, POLR1D, BPTF, FCN1, TBC1D2B, NDUFA5, XPNPEP3, AFG3L2, SLC25A17, C1QTNF3, HAUS4, ZNF470, MTRR, PBXIP1, MYH1, SOD3, BRCC3, HSPA6, ACAD9, TMLHE, RPL10, PSKH1, PPCS, COMP, EIF3A, HSPD1, ANKLE2, FGD6, CAPZA2, SEC16B, SRL, STX16, RAB33B, FBF1, PCDH17, RPS23, BTF3L4, ZNF777, PJA1, ANKDD1A, PSMB3, EIF3B, ATF7, LOX, ERCC1, ANAPC2, WDR90, CHRDL1, CEP164, NUCLEOLIN, RNF20, CERCAM, PTPRN2, CEP170, TM4SF19, UTRN, PSMB9, TBC1D8, PCOLCE, TEAD1, SLC12A2, AKR1C3, PCDHGB6, ZDHHC8, EIF4A2, SENP2, FLRT2, ACACA, PTX3, CASZ1, CPS1, SBNO1, MFHAS1, ATMIN, ADISSP, MAN1A2, DEK, TRPM4, ARHGEF26, HMCN1, FAT4, CCT3, RPS15A, BPHL, PCDHGA10, FGGY, RAB43, NCKAP5L, RAB35, LPL, CYB5A, NME1-NME2, BTK, ADH1A, MYO19, SHC2, DAXX, AOC2, ACSS2, ANKRD36, HTT, FRYL, PSMA7, IGFBP7, HLA-A, TRIM4, MARK4, ASPSCR1, RGL3, COL5A1, NME1, PSMD8, MAP3K3, MCTP1, NAA30, RAB13, PLSCR3, CCT2, CABIN1, MMP19, EIF5A, PSMA5, CCT6A, RAB40C, EIF3M, CCDC40, LBH, PLA2G2A, SBNO2, EIF2B2, ITGAX, RAB5B, TINF2, IL11RA, SPECC1L, MRPL38, NUP133, COL4A5, ASTN2, EIF3F, FOS, RNF170, ACIN1, HRC, CIITA, CDC34, LRP12, LAMC3, SNAP47, ACSL5, TIMP2, UBR5, RPL32, CA3, WDR4, CTH, NOL11, PGGT1B, PSMA1, RAB4B, UXS1, PCOLCE2, KLHL8, SEC31A, EHHADH, MPEG1, COL5A3, PLD1, CPNE5, D2HGDH, HSD17B10, PPP1R2, SYNGAP1, CFI, KRABD3, GAK, ZBTB4, XYLT2, SCAMP3, VPS13A, DHX9, FYCO1, TPRG1L, SPON1, TENM4, GRIA1, WDFY3, STAC, ADAMTS1, RSF1, LIN54, TMEM165, SEMA3C, LIPT1, HERC1, TTBK2, RCN1, SCUBE2, PHKA2, C19orf25, PPID, DCAF11, RINL, GON4L, GLT1D1, TNFSF8, TRAPPC9, ATL1, C2CD2, COL12A1, ADAM28, CIC, NME2, PIGL, RPUSD2, SCUBE1, PLCB1, ATP7A, RNF213, PPP1R12C, PLXNB3, ETHE1, PROS1, TECPR2, C5, CPNE8, NCAPG2, MYO9B, ENPP3, BTD, POMT1, UACA, CNOT3, RBM47, ZNF268, PRX, RPL31, DLAT, E2F5, FBXO38, CAMTA2, IDE, ACTC1, PRSS23, POLR3B, C1RL, SNRK, CLSTN1, TSPYL5, GMEB2, UBR4, NCK1, CHIC1, SLC25A14, GLIS3, ABCC1, VAMP3, BTF3, GCC2, FLNC, POLG, MYO1B, ACTR1B, BRWD1, CPE, DRC11, VPS13D, CCNK, ARAP2, NSD1, DKK1, SNX1, NBEAL2, RMDN1, MED25, TCP1, GDF6, PPP1R7, RTN1, TSHZ1, ZNF516, SCUBE3, SEC22B, IDO1, MTMR2, SLC36A4, SPARC, PLRG1, COL4A6, KRT15, KRT85, RAF1, RPS6, BRD8, ESYT2, SUN2, AGAP3, ASPHD1, PCDHGA3, CHD2, BANF1, GATAD1, PNPLA7, SUCO, MT-ND5, ARID4A, ANK3, C9orf78, GPC1, MACF1, DDR2, AKNA, RPS9, ZNF281, CSTF2, RHOT1, SZT2, OCLN, ST3GAL1, PUS1, WDR6, RPS26, RELA, NFS1, OSBPL5, HR, AUH, PPP6R3, TAB1, FLII, NPIPB5, PPFIBP2, PCLO, DNASE1L1, FXYD6, ZNF775, RNF19B, TRAM1L1, SYNE1, MICAL2, MARK1, TRRAP, SHROOM1, DAPK1, PPP2R5A, RTN4R, TRIM7, THAP5, PTPN22, DNM1, TRDMT1, DOCK7, CCDC24, NSMAF, GTF3C2, COL9A2, B4GALNT1, ARF3, IGF1R, HIVEP1, PIGZ, SLC35A2, PACSIN3, SUB1, SLC44A1, RAB3C, RPLP1, STAM2, PGRMC1, WDFY4, FAM13C, MGP, PER1, ALAS1, BRSK1, TSC22D4, TGM2, DIP2C, TPRN, ADAMTS7, DSTN, LOXL2, F10, HADHA, ERBB2, ZNF629, NF1, USP31, WDR7, TMF1, TRIOBP, VAMP2, IGFBP3, MYOM1, TTC3, NBEA, BIRC6, FMO2, DHCR7, TRIM24, SPEF2, LBX2, NTN4, PDPR, DRG1, TTC39A, FKBP10, ERMP1, FZD6, PTRH2, ACBD6, ABCC10, RAB8B, ITIH5, KTN1, SVEP1, COL25A1, PLOD1, STARD10, PLXNA3, APOC3, GJC2, IQCB1, MAPRE2, SLC45A4, STAM, RPLP0, AKAP6, RBM39, COX18, FAM110A, G6PD, TPM1, TPM2, CTBP2, PLEKHA4, SPEN, NNMT, IL17B, TRIM23, AKR1C2, AKTIP, PDE10A, PHTF1, COX16, RAB11FIP1, HIVEP3, ALS2CL, FHOD1, YLPM1, GREB1L, ILK, PNKP, PHLDB2, RAB3A, BAZ2B, TBL1X, TIGD5, RUSC1, TNFRSF10A, FANCA, VPS37B, CRLF1, CKMT1A, SLC25A1, ADAMTS9, TUBA8, CFL2, VPS18, NDFIP2, ANKRD13D, PRUNE2, SEC24A, MYH3, SH3RF3, DIDO1, WDR44, CHEK1, USP7, PPIP5K1, EP400, GPN3, CDC23, RAB37, ZC3H7B, GP1BB, PEX11B, DCAF5, DIRAS3, TBC1D9, GEN1, NUMBL, GPX3, GPRIN3, JARID2, APOC2, GIGYF2, NEK8, TUBB6, COL3A1, CLEC3B, PPP1R15A, SLCO4A1, MYL2, THTPA, PAPOLA, ANKS1A, TUBA4A, IL16, ADCY7, CCDC22, PRCP, RYR1, ACLY, CRCP, PLEK, ABCB6, IQGAP2, MDN1, DMKN, SPATA2L, MAGED4B, ACE2, DISC1, EGFLAM, LRRC39, CHTF8, LGALS8, SULT1C4, PCBP2, HSD17B12, ESR2, GOT2, RRP1B, NPM1, GEMIN4, CAPN11, MREG, PSMB1, LTB, BBS7, SPATA20, RAB5A, ENO2, MET, PLA2G1B, RAB12, GZMK, NDUFS2, PPP6R2, ENO3, RPS3A, SHANK3, CHD3, LIG4, PHAX, MORF4L2, ADCY5, GNAO1, PREX1, ATP7B, GLE1, PIP4K2A, COL4A4, RAB4A, SLC2A11, MORN4

Column: JEX2-5-e70177-s002.xlsx-Figure_7h-37_common_elements_in_SAT_EVs_Camino_HumanAT_proteome_and_SGBS_EVs; JEX2-5-e70177-s001.xlsx-Figure_7h-37_common_elements_in_SAT_EVs_Camino_HumanAT_proteome_and_SGBS_EVs
Genes (37): APOC1, PDCD6IP, EHD4, COL4A2, RPL7, COL18A1, MYH7, RAB8A, RPL18, VWF, ITGB3, RPL14, PDCD6, AGRN, TPM4, COL4A1, SCARB1, TNC, FBN1, EEF1A1, GDF15, APOE, SLC39A14, MFGE8, CCDC80, RPS8, NID2, HSPA2, SRPX, MME, ATP1A2, IGFBP2, SLC1A5, RPL4, NID1, RAB1B, FBLN2

Column: JEX2-5-e70177-s002.xlsx-Figure_7h-127_common_elements_in_VAT_EVs_Camino_SAT_EVs_Camino_HumanAT_proteome_and_SGBS_EVs; JEX2-5-e70177-s001.xlsx-Figure_7h-127_common_elements_in_VAT_EVs_Camino_SAT_EVs_Camino_HumanAT_proteome_and_SGBS_EVs
Genes (127): GNAI3, EPHX1, COL6A2, PPIA, P4HB, COL6A3, VIM, ADH1B, PXDN, CFL1, APOA1, PLIN1, ENO1, FHL1, WDR1, ARG1, CLTC, ANXA6, GNB1, CALR, ALDOA, KRT2, GAPDH, KRT17, KRT10, ANPEP, RPS3, TUBB, SDCBP, STOM, ARF1, GNAI2, MYO1C, ANXA4, CD36, TKT, ANXA2, S100A8, GSTP1, TPI1, PRDX6, EHD2, PGK1, FGA, FTL, LAMC1, A2M, S100A9, C4BPA, ANXA3, RTN4, PRSS1, PFN1, KRT14, SLC2A1, TUBA1C, GLIPR2, VTN, ACTN4, RAB15, PTGFRN, CAV1, NT5E, ATP1A1, MSN, FLNA, LGALS1, VCP, TGFBI, C3, AHNAK, ITGAV, S100A11, MVP, MCAM, COL6A1, HSPB1, RAB7A, MYH9, HP, CPNE3, AHCY, ALB, SLC3A2, GPI, APMAP, GSN, CD44, AOC3, FN1, YWHAZ, ITGB1, TXN, TFRC, CANX, DPYSL2, HPX, ACTN1, HSP90AB1, ARF5, ANXA5, THY1, LAMB2, JUP, EHD1, LDHB, CD81, HSPG2, KRT5, RAB11B, PRDX1, FABP4, ANXA1, MGST1, UGP2, LGALS3BP, ATP2B4, LDHA, HSP90AA1, PKM, CD63, GNB2, FBLN1, TF, KRT16, BSG, HSPA8

Column: JEX2-5-e70177-s002.xlsx-Figure_7h-85_common_elements_in_VAT_EVs_Camino_HumanAT_proteome_and_SGBS_EVs; JEX2-5-e70177-s001.xlsx-Figure_7h-85_common_elements_in_VAT_EVs_Camino_HumanAT_proteome_and_SGBS_EVs
Genes (85): RAB2B, EEF1G, ACTR1A, CORO1C, IL6, KRT19, LBP, PLIN4, ACSL1, HSPA5, PGM1, ECHDC1, CCT7, C1R, PRSS2, GNB4, SERPINH1, KRT18, RAB5C, RRAS, TMT1A, DYNC1H1, TAGLN, GANAB, FTH1, BCAP31, PSMA3, TLN1, HTRA1, PSMA6, CLU, CLIC1, AP2A1, PDIA3, C1S, LEP, ARL6IP5, APOB, COL1A2, LRP1, HSPB6, ANXA7, POSTN, RAB1A, PDIA6, HSP90B1, SERPINE1, MMP2, S100A6, PRDX4, EZR, COL15A1, FASN, RTN3, EMILIN1, CFB, CYB5R3, EPB41L2, CPNE2, ITGB5, LIPE, TLN2, EIF4A1, BLVRB, ACTB, RPSA, PSMB5, CRYAB, PPIB, ALDH9A1, PSMB2, PGD, GPD1, GNAI1, SUCLG1, CAPZA1, ITGA7, COL14A1, PLTP, F13A1, GNAS, GNG12, TNXB, COL1A1, CDC42

Column: JEX2-5-e70177-s002.xlsx-Figure_7h-171_common_elements_in_VAT_EVs_Camino_and_HumanAT_proteome; JEX2-5-e70177-s001.xlsx-Figure_7h-171_common_elements_in_VAT_EVs_Camino_and_HumanAT_proteome
Genes (171): ARPC2, ARPC4, CSF3, NPEPPS, MRC1, KPNB1, MGST3, PLP2, TMED10, TMED7-TICAM2, RSU1, PYGL, FCGRT, GLS, OLFML1, M6PR, VPS35, RETSAT, SERPINB6, VDAC1, TMED9, RNH1, TMED2, CACNA2D1, HLA-DPA1, LANCL1, GNA11, PRELP, PEBP1, LAP3, ESD, NRP1, SELENBP1, CKAP4, VKORC1L1, ASPH, PGAM1, TPSAB1, ERAP1, HSD11B1, ALOX5, PPP2R1A, ERLIN2, GSTM2, ADH5, PRKACA, MARCKS, ADD3, MTCH2, ESYT1, PGM5, SERPINB2, SSR4, MAOA, RPN2, TXNDC5, ENG, GSTM3, CXCL5, ACTR3, MRGPRF, CSTB, PSME2, DCN, NQO1, STT3A, TMBIM1, YWHAG, SPTB, FKBP1A, KCTD12, SERPINA3, ARPC1B, BST2, YWHAQ, MXRA5, MAOB, PGRMC2, PARK7, AP2B1, ACO1, DDAH2, ACTR3B, MGLL, UQCRC1, GYPC, PIGS, ALDH2, C1QC, SLC44A2, B2M, SYNGR2, APOA2, TMED7, TMEM33, BGN, CMA1, LMAN2, DPYSL3, PTGIS, AP1B1, CAPG, SERPING1, SORT1, MEST, YWHAB, ANO6, ALDH1L1, GBE1, MIF, HSPA12A, SURF4, SCRN2, STC1, CAND1, KRT8, FCGR2C, AGPAT1, RHOA, LMAN1, THBS2, KDELR1, MLEC, CP, RPL30, TALDO1, MAL2, OGN, ASS1, ALDH1A1, FCGR2B, MYH10, PHB2, GNAQ, SLC75A1, NPTN, TSN, PDXK, COPG1, RPS4X, TMEM119, HLA-DRB1, GDI2, CBR1, CAPN2, ABCA8, TUBA1A, ERLIN1, HACD2, STEAP4, PRKCSH, PLSCR4, EIF3L, IDH1, PLEC, CDS2, TYMP, C4A, ADD1, CAPN1, ARHGDIA, ERGIC1, GGCT, PPP2R2D, PROCR, ACTR2, CKB, FERMT2, SUSD2, ME1, CPA3

Column: JEX2-5-e70177-s002.xlsx-Figure_7h-109_common_elements_in_VAT_EVs_Camino_SAT_EVs_Camino_and_HumanAT_proteome; JEX2-5-e70177-s001.xlsx-Figure_7h-109_common_elements_in_VAT_EVs_Camino_SAT_EVs_Camino_and_HumanAT_proteome
Genes (109): HBD, MMP9, FLOT2, YWHAE, VCL, CYBB, HSPA1B, PRDX2, TUBB4B, LAMP1, GGT5, VDAC3, RALA, CTSD, ANK1, SERPINA1, MFAP4, SPTAN1, PPP1CB, KRT6A, PIP, SCARB2, APOD, SERPINB1, PCYOX1, ATP1B3, HBA1, CALML5, CAPZB, CES1, BST1, FBLN5, OLFM4, AZGP1, TUBA1B, CD9, LUM, PYGB, CSTA, ATP1B1, VAT1, LNPEP, ANXA11, LMNA, CD47, ACTG1, DDOST, HBA2, HBB, HLA-DRA, CAT, ITGB2, TIMP1, CAV2, C4B, ITGAM, RPL6, CYBRD1, EFEMP1, LYZ, TG, SYPL1, NCSTN, ELANE, LGALS7, S100A4, VDAC2, FGB, SLC25A6, TMEM43, DLST, CAP1, DPP4, LTF, CA1, LCP1, MYOF, CD34, DEFA3, HSPA1A, FOLR2, IQGAP1, KRT13, MDH1, EEF2, DCD, UBA52, LAMA4, RAP1A, FGG, KRT1, EPB42, SPTBN1, CD59, DSP, THBS1, MYADM, RAP1B, TMEM109, FLOT1, FABP5, AKR1C1, RPN1, S100A10, UBA1, STX7, LGALS7B, PSAP, CTSG

Column: JEX2-5-e70177-s002.xlsx-Figure_7h-58_common_elements_in_SAT_EVs_Camino_and_HumanAT_proteome; JEX2-5-e70177-s001.xlsx-Figure_7h-58_common_elements_in_SAT_EVs_Camino_and_HumanAT_proteome
Genes (58): PRSS3, CPM, SLC16A3, PLP1, TTYH3, PLD3, VGF, GPRC5A, ASAH1, PMEL, CHMP4B, GCA, XRCC5, LAMP2, SLC1A4, CD2AP, ADAM10, GPRC5B, IGSF8, CTSZ, NEDD4L, SLC4A7, EPHA2, IGSF3, STIM2, CD276, VPS4B, TOLLIP, TSPAN6, SLC7A1, SERINC5, RDX, SERPINE2, C1QB, CEACAM1, ARF6, IST1, GPM6B, ITGA6, TSPAN14, CXCL8, MMP14, SLC7A5, XRCC6, P2RX7, SLC38A1, DNAJA1, MINK1, TSG101, RP2, VNN2, ENTPD1, ECM1, BROX, RPL8, RAP2B, DIP2B, ITGA3

Column: JEX2-5-e70177-s002.xlsx-Figure_7h-313_elements_included_exclusively_in_SGBS_EVs; JEX2-5-e70177-s001.xlsx-Figure_7h-313_elements_included_exclusively_in_SGBS_EVs
Genes (302): GRIA2, OR5H15, CPNE6, WFDC3, GRIA4, CPNE7, CHRNB3, NEK10, LAMB4, BMP8A, PLD5, MYH8, LRFN2, AFF2, PIWIL1, BSN, BUB1, COL22A1, C10orf90, FAM135B, SEMG2, CPNE4, RS1, AMZ1, TOGARAM2, MIP, CKAP2L, ARR3, H1-4, C8B, IYD, PLEKHN1, CCDC9B, EMILIN3, ZC3H12D, SERPINA4, MRGPRX3, MMP13, LIPH, UNC80, DRC2, H1-8, DNAH5, CYP27B1, EPHA1, CDH2, KRT74, PRDM6, UNC45B, PCDH8, MYO15A, BEST4, NRAP, BTBD18, ATP10B, PGK2, GNB3, ZFTRAF1, SPP2, ACCSL, HSD3B1, FBXO43, ACSM1, COL19A1, EEF1A2, FBH1, VWA3B, COL7A1, PIK3C2G, GARRE1, SLC6A2, MRGPRD, ZFHX2, MUC5B, COL2A1, SLC22A8, GNAT2, GRIK3, ACTN3, BRCA2, PSMA8, ACSL6, USP17L3, KRT24, PSG5, CAVIN1, H2AC7, NALCN, H2BC18, SERPINB11, TRAPPC14, TUBA3C, GUCA1C, KRT37, CCN2, USP17L5, DOP1B, GNAT3, OR5H1, MAGEC3, AKR1C4, CNKSR1, SLC6A15, SLC18A3, CCN1, H2BC9, SGO2, OR8B2, SYT5, MAGEB2, DNAH8, NLRP13, CDH7, SEZ6, SCN1A, H2BC5, KCNK13, MYH6, MND1, KRT73, HMX2, ENPP7, BRIP1, CPNE9, RAB3B, TMEM131L, ABCA12, RHCE, CPN1, GOLM2, MARCHF8, KIF4B, MUC5AC, SEC14L4, GABRD, FSTL4, GFRA4, TSSK4, MEIOC, TNP2, FOXA1, PALS1, H2BC17, KRT28, DNAI3, ATP1A3, H2BC1, FBN2, ACTBL2, OR10W1, H1-5, SERPINA7, BCL11A, PSD2, MDGA2, C2CD4D, GLYATL1, RPL10L, KRT72, MAGED4, FOXQ1, SIX4, IARS1, BHMT, MYOT, ZNF665, AKAP4, TUBAL3, SORCS1, ANKRD61, ATP1A4, MAS1L, KRT12, TGM6, FAM185A, SLC5A4, ITIH1, GP6, ACTN2, KCNH2, H1-6, PCDH20, DCHS2, FLRT1, DNAH3, SLC27A6, NDST4, GRIA3, OVCH1, H2BC26, STOML3, TENT2, MLNR, OOEP, H2BC3, GSDMC, CFAP100, OLFM3, TUBB1, FCRLA, FREM3, EPO, ANXA13, C1QL2, TMEM40, CACNG5, BMP15, OPRM1, OR6C68, ERBB4, PLG, CARMIL1, TRPM8, FSCN3, S100A7A, ATP1B4, MAB21L4, OIT3, CARMIL2, HCN4, PLGLB2, POM121L12, RAB39B, ZNRD2, NRG3, PCNX3, CAVIN2, HS3ST3A1, TLL2, OR5H14, UNCX, BUB1B, DCC, UGT1A5, JPH4, HS3ST3B1, CLCNKA, LCOR, ODAD1, UNC13A, ERBIN, ARHGAP36, COL11A2, RUBCNL, KCNH3, HYDIN, LRRC37A2, EIF5AL1, ADGRV1, A1BG, TOX3, RIOX2, ANKRD31, RBP3, CFAP418, CTAGE6, OPCML, H1-1, NRXN3, CHD5, SEPTIN6, CFAP92, DNAH11, SHROOM2, TUBA3E, GCNT2, SLC22A24, H2BC11, HABP2, TUBA3D, TTC24, SIGLEC15, MYL10, ST8SIA2, SERPINC1, MSGN1, LANCL3, TET1, CSMD2, KRT82, KLHDC8A, RTL1, RIMBP3, A2ML1, ATP2C2, KRT26, CIT, KIFBP, KIF26B, GNAT1, MGAT5B, SLC12A1, VSTM1, FREM2, EPOP, SEMG1, DDN, DARS1, TUBB8, TFDP3, NTRK1, BLTP1

Column: JEX2-5-e70177-s002.xlsx-Figure_7h-8_common_elements_in_SAT_EVs_Camino_and_SGBS_EVs; JEX2-5-e70177-s001.xlsx-Figure_7h-8_common_elements_in_SAT_EVs_Camino_and_SGBS_EVs
Genes (8): TTN, C9, H1-2, LAMA1, COL11A1, MYH2, AFP, H2BC13

Column: JEX2-5-e70177-s002.xlsx-Figure_7h-23_common_elements_in_VAT_EVs_Camino_SAT_EVs_Camino_and_SGBS_EVs; JEX2-5-e70177-s001.xlsx-Figure_7h-23_common_elements_in_VAT_EVs_Camino_SAT_EVs_Camino_and_SGBS_EVs
Genes (23): H4C12, SLC4A1, H4C14, H4C6, H4C5, H4C15, H4C13, H4C1, H4C4, S100A7, H4C16, H4C11, ITGA2B, H2BC14, H4C8, ATP5F1B, H4C9, KRT9, APOH, H4C3, ITIH2, FLG2, H4C2

Column: JEX2-5-e70177-s002.xlsx-Figure_7h-8_common_elements_in_VAT_EVs_Camino_and_SGBS_EVs; JEX2-5-e70177-s001.xlsx-Figure_7h-8_common_elements_in_VAT_EVs_Camino_and_SGBS_EVs
Genes (8): MACROH2A1, F2, H1-3, SEPTIN7, KNG1, HRNR, DSC1, MACROH2A2

Column: JEX2-5-e70177-s002.xlsx-Figure_7h-16_elements_included_exclusively_in_SAT_EVs_Camino; JEX2-5-e70177-s001.xlsx-Figure_7h-16_elements_included_exclusively_in_SAT_EVs_Camino
Genes (16): RNASE3, BPI, SMCO2, KRT76, VN1R5, PROM1, APCS, CAMSAP3, PRTN3, SPTA1, SERPINB4, CEACAM8, GBA1, SERPINB3, CASP14, GPR143

Column: JEX2-5-e70177-s002.xlsx-Figure_7h-25_common_elements_in_VAT_EVs_Camino_and_SAT_EVs_Camino; JEX2-5-e70177-s001.xlsx-Figure_7h-25_common_elements_in_VAT_EVs_Camino_and_SAT_EVs_Camino
Genes (25): KRT6B, H3C14, H3C13, RHAG, CAMP, SERPINB12, MPO, FLG, AHSG, SHROOM3, H2AC1, RHD, AZU1, KRT77, SLC2A14, CDSN, DSG1, KRT6C, KRT78, KPLCE, PRXL2A, C4B_2, H2BC21, H2AJ, H3C15

Column: JEX2-5-e70177-s002.xlsx-Figure_7h-27_elements_included_exclusively_in_VAT_EVs_Camino; JEX2-5-e70177-s001.xlsx-Figure_7h-27_elements_included_exclusively_in_VAT_EVs_Camino
Genes (26): SEPTIN11, MMP1, H3C12, DIRAS2, H3C2, H3C10, H3C4, H3C1, CST1, GSTT1, ATP5PB, H3-3B, H3C7, H3-3A, IL11, H3C3, H3C8, H2AZ2, WARS1, ATP5F1A, H3C6, PON1, KPRP, H2AC6, H3C11, SERPIND1
